Paper: PMC5367815
Gene lists read by software from the paper's tables and supplementary files (Rummagene). Names were converted to human gene symbols, whatever the organism studied; row order is not kept.

Column: pone.0174436.s003.xlsx-Sheet1-hsa-miR-107
Caption: network was constructed consisting of 22 circRNAs, 17 microRNAs and 130 PCGs (Fig 5, **S3 Table**)  The edges in the circRNA-microRNA-gene regulatory network.(XLSX)  Click here for additional data file
Genes (21): ALB AR CANX CCAR1 CROT CRYL1 CYP2C8 CYP2C9 FGL1 GRN LTBP4 PEA15 PFKFB1 PNN PPP1R12A SHC2 SMARCA4 SPATA6 THBS3 ZC3H13 ZC3H6

Column: pone.0174436.s003.xlsx-Sheet1-AGO1
Genes (110): ACSL1 ACSL4 AR ARHGDIB ARNT AXIN2 AXL BACE1 BCL2 BIRC5 BMP7 CAV1 CCL22 CCND1 CCND3 CCNE2 CD24 CD44 CDC25A CDK4 CDK6 CDK8 CDKN2A CDKN2C CEBPB CHRM1 CSF1R CYBB CYP2C8 DAPK1 DGUOK DICER1 DLL1 E2F1 E2F3 EPHA5 FBXW7 FOSL1 FOXO1 FOXP1 FUT8 GALNT7 GAS1 GRM7 GRN HDAC1 HIF1A HNF4A IFNB1 IL6 IL6R IMPA1 IMPDH2 INHBB JAG1 JAK1 KCNH1 KDM4A KIT KLB KLF4 L1CAM LATS2 LDHA LEF1 MAGEA12 MAGEA2 MAGEA3 MAGEA6 MAP2K1 MAP3K9 MDM4 MET MTA2 MYB MYC MYCN NAMPT NANOG NFIA NOTCH1 NOTCH2 PCBP2 PDGFRA PDGFRB PEA15 PLAG1 POU5F1 PPP1R10 PRKCE PTEN RAD51 RICTOR SALL4 SIRT1 SIRT7 SNAI1 SNCG SOX2 SP7 SPI1 SRC STX1A SYT1 ULBP2 VAMP2 VEGFA WNT1 YY1 ZAP70
